Paper: PMC6823606
Gene lists read by software from the paper's tables and supplementary files (Rummagene). Names were converted to human gene symbols, whatever the organism studied; row order is not kept.

Column: Table_3.XLSX-eQTL_TREM2_cis_4-6-19_map-Gene
Caption: those with FDR < 0.05 from trans-eQTL analysis are demonstrated in Supplementary Tables S2, **S3**  Click here for additional data file
Genes (337): NDUFA10, PTPMT1, GYG1, GIMAP4, TOR2A, OR5A1, OOSP2, TEX264, IFRD2, METTL23, LSMEM2, MS4A4A, MDK, AAK1, AVPR1A, EPHX1, TRIM17, CCDC86, ITGB4, C1QTNF8, RTP3, SNX24, RIPOR3, TAS2R7, VTCN1, RNF187, EAPP, ANXA4, ANKFN1, C8G, MS4A2, ALG5, STK11IP, FUCA2, GPSM1, SKI, PRR16, FOXP4, PLAGL1, OPRK1, SEC16A, MANF, OSBPL8, KCNT1, CCDC170, VWA8, APOB, PTGDR2, KCTD10, OR10R2, CPNE3, HAO1, HSD3B1, WBP2, CSTPP1, CFTR, LIMD1, MTFR2, CD1B, OR6B3, PGS1, CCT7, RHBDF2, MS4A7, MPC1, USP36, PRLR, TMEM255B, NFYA, GPR141, HES1, ATP2A2, SLITRK1, MLLT10, TSEN54, SEPHS1, SACM1L, GAD2, NOD1, RAPSN, ZDHHC12, MOCS1, DCAF1, OR10V1, OR5H2, SORBS1, CDC42BPA, ST6GALNAC1, GCM2, TTC16, ANO10, RBP2, MAK, SMAD9, H2AC25, C1orf198, NAF1, CCDC63, ACKR1, CERCAM, OR5A2, MS4A14, TNFRSF4, NOX4, DDB2, GFPT1, OPALIN, CDCP1, CHRNA3, PRPF19, SCRN1, PIP5KL1, IFT140, SIPA1L2, ZNF536, TCTN3, MS4A1, SCN9A, APEH, MTFMT, FIRRM, IGFALS, SOCS3, SPTLC2, GNPAT, CNRIP1, CCDC187, ELOVL2, LAMP1, PCID2, ENOX1, TRAK1, PRRG4, DBN1, EGLN3, TOM1L1, SLC25A19, PERP, SEC14L1, OSBP, POSTN, CDC123, SHH, CCL2, CUL4A, ASZ1, NPAS3, PRAG1, ANGPT2, BCLAF1, NINJ2, MRPL16, RER1, DHFR, ABHD3, CCRL2, TMC6, ADI1, PMPCA, AIG1, PPP1R26, CYP2C9, LGALS3BP, STK39, MCPH1, PDLIM7, FAM89A, ZNF746, FBXO48, FAM216A, MIF4GD, HUS1, TK1, PKN2, AMBRA1, IL40, KIAA1143, DNTT, ZGRF1, STUM, SELP, SH2D3C, GGA3, INTS13, PRXL2B, AGTR1, MNDA, MS4A13, MPHOSPH8, COX11, MS4A6A, IQCF1, SYCP2L, PRPF18, SOX9, PLCB1, LCN12, TES, UNKL, URI1, SUPT20H, PKMYT1, PRPSAP1, NOTCH2, GIMAP6, NPY1R, TRIM11, ATP2C1, NMNAT3, MXRA8, ABHD14B, FARP2, MFHAS1, GLTP, SLC15A3, ANGEL1, ZNF354A, MORC1, PTCH1, CD1E, BIRC5, RNF32, RBM5, SMCO2, ZNF660, CD1D, ZBTB2, DAPK2, EXOC7, MS4A3, PATL1, RBPMS2, ZNF282, MET, MS4A6E, ANKRD34B, ASB10, OLIG3, MST1R, CLCN7, CCDC12, TMEM100, BCAS4, LCN8, SLC45A2, EDF1, KLHL42, GJB2, ABCB8, MAPKAPK3, MOCS3, NSD1, MBOAT4, SNW1, VIPR1, NHSL1, IREB2, PCNX2, RPL3L, RAB11FIP5, ACTA1, CRAMP1, CLK4, RNF114, SRP68, FAAP20, RGS20, TFDP1, UBE2O, LZTS1, CD6, SEMA3F, MORF4L1, MS4A5, TACSTD2, ERLN, CYTH1, CKMT2, SRRM4, B3GALT6, CCDC13, COQ8A, LRRC8C, ABLIM2, SNED1, TMEM14B, NUDT16, KCNJ10, TAFA5, RGMB, PSEN2, KCTD5, CDC16, NEDD9, TBC1D22A, ZNF879, ZDHHC17, CAMSAP1, ARB2A, TMED9, MS4A8, PSD3, SLAMF8, GCNT2, FOXP2, F2, WSB2, DNAJB6, STXBP4, CYGB, NKTR, NEBL, ATP6V0E2, ERC1, NHP2, SNX22, KIF25, PRSS33, ZMYM2, FAM111A, IFT57, RBM33, MFSD11, MAP10, DAG1, MTURN, ABHD5, SPTA1, UCMA, ESR1, SMIM5, GUK1, GIMAP8, PTPRK, KIDINS220, TRIM67, SDF4
